Paper: PMC11832940
Source: Rummagene, which extracts columns of genes from supplementary tables. Genes are given as human symbols even where the study used another organism, and not in the table's order.

Column: 41419_2025_7440_MOESM2_ESM.xls-Table_S5-Table_S4_Single_nucleotide_polymorphisms_used_as_instrumental_variables_of_circulating_proteins_in_INTERVAL_cohrot; 41419_2025_7440_MOESM2_ESM.xls-Table_S6-Table_S5_Associations_of_genetically_predicted_circulating_proteins_with_lung_cancer_using_Mendelian_randomization_analysis
Genes (427): CBLN1, ACP5, CD200R1, QSOX2, TMEM132C, LILRB1, CD177, LY9, FCN1, HP, NCR3, C1QTNF5, NUDT9, IL18R1, PDGFD, PYGL, RGMA, PGM1, SEMA3E, SAA1, FCGR2A, NPPB, CPM, OAS1, TEPSIN, ERAP2, XCL1, VSIR, MAN2B2, TNFRSF11A, CACNA2D3, SMOC1, TNXB, ITIH1, IFNAR1, NPW, AKR1C1, SLAMF7, IL12B, EPHA1, CPZ, PTGFRN, CXCL11, CBLN4, PCOLCE, SCARF2, EGF, ROR1, CD300C, LCT, CCL3, ASAH2, ENTPD1, VEGFA, SPON1, SEMA6A, FGF7, PF4V1, RNASE2, UROS, DKK3, TIMP4, MPO, MGAT2, SEMA5A, RSPO3, IL36R, SPINT2, COLEC12, C1RL, MGAT4B, DSG2, IGF2R, IL1R2, TGFBI, OAF, CRISPLD2, GNRH2, CCDC126, LRIG3, CHIT1, IL5RA, FUT8, CRISP2, ADAMTS13, NCR1, KLK11, ESD, CFB, TNFAIP6, LILRB5, CST6, NPTX1, LRRN1, MANSC4, NEO1, CD109, PDCD5, POMGNT2, PRCP, NTNG1, MANEA, WFIKKN2, NAGPA, KLK7, H6PD, TCN2, CRP, PGLYRP1, CSF2RB, SFRP1, TXNDC5, RIDA, CKM, MANSC1, SMPDL3A, CPNE1, GSTP1, SIGLEC12, PLXNC1, FCER2, EMILIN3, TNFSF12, APOA5, CTRB1, RARRES1, AHSG, NRP2, ACP1, MAPK13, GPNMB, IGFLR1, NFASC, LMAN2L, ST3GAL1, CREG1, IL23R, CD59, GSTA1, LGALS2, EVA1C, QPCTL, SIGLEC9, ENPP7, PRSS22, NTN1, CD55, DCBLD2, NMRAL1, CCN4, GFRA1, SPARCL1, FAM3B, CLEC11A, MMP10, ERAP1, SEMA3G, VIT, CA3, IL17RD, BPI, CTSF, C1QC, CEL, SIRPG, QDPR, MSMB, SIGLEC14, SEMA3C, FAH, CFH, RFESD, HDHD2, KLK12, RNASE6, MFAP2, BST1, CAT, IL1RAP, ASPH, IGFBP7, FCN2, AGRP, SELP, CCL16, RET, TPST1, MMP12, IL33R, ERO1B, CPA4, IL1RN, CA10, RNASE4, APCS, SIRPA, BPIFB1, FABP1, FAM20A, NCAM1, CCL23, HSP90B1, KIR2DL5A, PI3, SERPINF2, FCRL3, OSMR, CRELD1, KLK14, PLXNB2, B3GAT3, PSG3, TMEM132A, ICAM1, NID2, GLTPD2, ALCAM, FLRT2, ART3, CD48, FCRL6, PLA2R1, SPOCK3, POFUT3, CRIPTO, HAVCR2, PCOLCE2, KREMEN1, PPT1, DSC2, SPINK6, FAM171B, RELT, CNTN5, TIE1, SPOCK2, IFI16, SNCA, CCL25, CNTNAP2, ABO, PTN, SPATA20, PRXL2A, MTRF1L, DNAJC30, ADA2, CCNH, MIA, FUT3, CXCL16, SPINT3, KYNU, SERPINA10, RPN1, GDF15, NUDT12, MTHFS, IL12RB2, CREB3L4, ADAM23, IDO1, FAM151A, SCARA5, SECTM1, DLK1, OBP2B, PLEKHA7, IL6ST, TFF1, HS6ST1, ERLEC1, IL11RA, ICOSLG, ESAM, COL15A1, RNASE1, TMEM190, RGMB, PDCD1LG2, PDIA5, CLMP, IL16, GPX7, LYZ, QSOX1, HAVCR1, B4GALT2, PLAU, NRP1, NAAA, POGLUT1, SELL, LILRA5, MYORG, AKR1A1, ITIH5, SERPINF1, DPP7, FRZB, SERPINA4, THBS2, CTSB, GGH, PTGDS, IL15RA, TIRAP, IL6R, HGF, DLL1, PATE4, CLPS, LSAMP, ICAM5, NAGK, ENTPD5, TAPBP, FUT5, CCL3L1, GLCE, MXRA7, SIRPB1, ST3GAL6, PTHLH, COL6A1, RMDN1, FSTL1, ADAMTS5, CHI3L1, POGLUT3, LEPR, NQO1, CHST9, RRM2B, COCH, CA6, GFRAL, CTSS, SERPING1, SERPINE2, LTF, CBR3, MICB, CSGALNACT2, GFRA2, GXYLT1, GNLY, NELL1, DKK1, LILRA4, POFUT1, MFGE8, CPB1, AMY1A, FLRT3, SPINK2, IDUA, GSTO1, CHRDL2, TNFRSF1B, GP1BA, VEGFC, EPHB6, EDAR, LAMC1, PPIL1, CBR1, IL27, CCL8, EPHB2, CXCL1, ART4, CNTFR, CFI, COLEC11, CHL1, ALDH3A1, MATN4, IGFBP3, PPIE, ANGPTL1, DPT, RTN4R, CD33, CNTN2, CDON, TREML2, BCAM, APMAP, ISLR2, MBL2, MMP9, TLR4, VTN, SCG3, PLA2G2A, ATP1B2, PSAPL1, NTN4, GRN, CNTN4, B4GALT1, PEAR1, PENK, FCRL4, ENPP5, FAM3D, LIPN, FCGR3B, PAM, GPC1, LRRC15, GPC5, TPST2, ARFIP1, FCGR2B, LAMC2, HPGDS, TAPBPL, LRPAP1, TEK, PCSK1, BPNT2, SWAP70, PCSK7, CCL14, CLEC12A
